Paper: PMC5765118 (part 2 of 3)
Gene lists read by software from the paper's tables and supplementary files (Rummagene). Names were converted to human gene symbols, whatever the organism studied; row order is not kept.

Column: 41598_2017_18985_MOESM4_ESM.xlsx-S3A_IR_in_CTRL-Unnamed_4
Caption: least two of the three biological replicates investigated, deriving from 1426 genes (Supplementary Table **3A**)  Supplementary Table 3
Genes (2159): ABAT, ABCC1, ABCC3, ABCC4, ABHD16A, ABHD4, ABHD5, ABI1, ABI2, ABLIM1, ABLIM3, ABRAXAS1, ACADM, ACAP2, ACBD6, ACER2, ACER3, ACP1, ACSBG1, ACSL4, ACTB, ACTG1, ACTN1, ACTR10, ACTR1A, ACTR2, ACTR3, ACVR1, ACYP2, ADAM10, ADAM32, ADAM9, ADAMTS6, ADARB1, ADARB2, ADD1, ADD3, ADGRE1, ADI1, ADIPOR1, ADIPOR2, AEBP2, AFAP1, AFF1, AFTPH, AGBL5, AGFG1, AGO1, AGO2, AGPAT5, AGTPBP1, AHCTF1, AHSP, AIDA, AIG1, AK3, AK9, AKAP10, AKAP7, AKIRIN1, AKIRIN2, AKT3, ALG10, ALG8, ALOX12, AMD1, AMFR, AMN1, ANAPC5, ANGPT1, ANK1, ANKAR, ANKHD1-EIF4EBP3, ANKIB1, ANKRD10, ANKRD13A, ANKRD13C, ANKRD27, ANKRD28, ANKRD9, ANO2, ANO6, ANP32B, ANTXR2, ANXA11, ANXA7, AP1G1, AP1S2, AP2B1, AP2M1, AP2S1, AP3B1, AP3S1, AP3S2, AP4S1, APC, APLF, APOOL, APP, APPL1, APPL2, AQP10, ARB2A, ARCN1, ARF4, ARFGEF1, ARG2, ARHGAP10, ARHGAP15, ARHGAP18, ARHGAP21, ARHGAP32, ARHGAP5, ARHGAP6, ARHGDIB, ARHGEF12, ARHGEF7, ARID1B, ARID2, ARID3B, ARIH1, ARL15, ARL6IP1, ARL6IP6, ARL8B, ARMC3, ARMC8, ARMCX3, ARMH3, ARNT, ARPC1B, ARPC2, ARPC3, ARPC4-TTLL3, ARRB1, ARRDC3, ASAH1, ASAP1, ASAP2, ASB8, ASCC2, ASF1A, ASH1L, ASH2L, ASPH, ASXL2, ATAD2, ATAD2B, ATE1, ATF2, ATF4, ATF6, ATF7IP, ATF7IP2, ATG4C, ATL1, ATL3, ATP11A, ATP11B, ATP23, ATP2A2, ATP2A3, ATP2C1, ATP5F1C, ATP5MG, ATP5PB, ATP5PD, ATP6AP2, ATP6V1A, ATP6V1D, ATP6V1E1, ATP8A1, ATP9B, ATPAF1, ATRX, ATXN10, ATXN2, ATXN3, AZIN1, B4GALT1, B4GALT6, BABAM2, BACH1, BANK1, BARD1, BAZ1A, BAZ1B, BBOF1, BBX, BCAP29, BCAP31, BCKDHB, BCL2L13, BECN1, BEND2, BET1, BICD2, BICRAL, BIN2, BIRC6, BIVM-ERCC5, BKGD, BLOC1S5, BLOC1S6, BLTP3A, BLZF1, BMAL2, BMP2K, BMP6, BMPR2, BNIP2, BNIP3, BPGM, BPTF, BRAF, BRAP, BRCA1, BRD10, BRIP1, BRIX1, BROX, BRWD1, BRWD3, BSDC1, BTAF1, BTBD1, BTBD10, BTF3, BTK, BTN3A2, BUB1, BZW1, C11orf58, C12orf75, C18orf32, C1GALT1, C1orf198, C1orf21, C2CD3, C2CD5, C2orf68, C6orf62, CA1, CA13, CA2, CAAP1, CAB39, CABP5, CACUL1, CALCOCO1, CALD1, CALM2, CALM3, CAMKMT, CAMSAP1, CANX, CAP1, CAPN1, CAPN2, CAPRIN1, CAPZA1, CAPZA2, CARD16, CARD19, CARD8, CARMIL1, CARNMT1, CASP2, CASP3, CASP4, CAST, CATSPERB, CAVIN2, CBL, CBR4, CBX3, CCAR1, CCDC138, CCDC175, CCDC18, CCDC6, CCDC7, CCDC82, CCDC88C, CCDC91, CCDC92, CCNB1, CCNC, CCND3, CCNDBP1, CCNE2, CCNG1, CCNI, CCNT2, CCNY, CCNYL1, CCPG1, CCSER2, CCT2, CCT4, CCT8, CD109, CD164, CD2AP, CD36, CD47, CD63, CD68, CD84, CD9, CD99, CDC123, CDC14A, CDC14B, CDC16, CDC27, CDC37, CDC42BPA, CDC42BPB, CDC42SE1, CDC50A, CDC73, CDK14, CDK17, CDK19, CDK2AP1, CDK5RAP2, CDK7, CDKAL1, CDKL1, CDKN2D, CDKN3, CDS2, CDV3, CDYL, CELF2, CENPH, CENPI, CENPK, CEP128, CEP162, CEP192, CEP20, CEP350, CEP41, CEP44, CEP57L1, CEP70, CERS2, CERS6, CFAP161, CFL1, CFLAR, CGGBP1, CGRRF1, CHD1, CHD1L, CHD2, CHD6, CHD9, CHIC2, CHMP3, CHMP4A, CHMP5, CKAP2, CKAP5, CLASP2, CLCN3, CLEC16A, CLEC1B, CLHC1, CLIC1, CLIC4, CLINT1, CLIP1, CLIP2, CLK1, CLNS1A, CLTA, CLTC, CLU, CMAS, CMC1, CMIP, CMPK1, CMTM5, CMTM6, CNKSR3, CNOT10, CNOT11, CNOT6L, CNOT7, CNOT9, CNPY3, CNST, CNTLN, CNTRL, COG3, COG5, COG6, COL24A1, COMMD7, COP1, COPA, COPS2, COPZ1, CORO1C, COTL1, COX17, COX4I1, COX5A, COX6B1, COX7B, CPEB4, CPSF2, CPSF6, CPT1A, CRAT, CRBN, CREB1, CREG1, CREM, CRLF3, CRLS1, CRPPA, CRTAP, CRYL1, CSDE1, CSE1L, CSGALNACT2, CSNK1A1, CSNK1G3, CSNK2A1, CSTF3, CTBP2, CTCF, CTDSP1, CTDSP2, CTDSPL, CTNNA1, CTNNAL1, CTNNBIP1, CTR9, CTSA, CTSZ, CTTN, CUL1, CUL2, CUL3, CUL4B, CUL5, CUX1, CXCL5, CYB5R1, CYB5R3, CYLD, CYP20A1, DAAM1, DAB2, DAD1, DAP, DAPP1, DBF4, DCAF12, DCAF17, DCAF5, DCAF6, DCAKD, DCK, DCLRE1A, DCP2, DCTN2, DCTN4, DCTN6, DCUN1D1, DCUN1D4, DDX17, DDX3X, DDX3Y, DDX5, DDX6, DEK, DENND1B, DENND2C, DENND3, DENND4A, DENND4C, DENND6A, DERA, DERL1, DGKD, DGKE, DGKG, DHRSX, DHX29, DIAPH1, DICER1, DLG1, DLGAP5, DLST, DMC1, DMTN, DMXL1, DMXL2, DNA2, DNAAF11, DNAI4, DNAJB14, DNAJB2, DNAJB6, DNAJC15, DNAJC2, DNAJC3, DNAJC6, DNAJC8, DNAJC9, DNM1L, DNM3, DNMT1, DOCK1, DOCK10, DOCK11, DOCK5, DOCK8, DOK2, DOK6, DPP8, DPY19L1, DPY30, DPYD, DR1, DRAM1, DRC8, DSE, DTWD1, DTWD2, DUSP22, DYNC1I1, DYNC1I2, DYNLL2, DYNLT1, DYRK1A, DYTN, E2F3, EAF2, ECE1, ECPAS, EEA1, EEF1A1, EFCAB13, EFCAB14, EFHC2, EGF, EHBP1, EHD1, EHD3, EIF1, EIF1B, EIF2AK1, EIF2B2, EIF3E, EIF3H, EIF4A2, EIF4B, EIF4E, EIF4E3, EIF4G2, EIF4G3, EIF5, EIF5A, ELF1, ELF2, ELK3, ELK4, ELMO1, ELOC, ELOVL7, ELP3, EMB, EMC2, EMC3, EMCN, EMD, EML4, EMP3, EMSY, ENKUR, ENO1, EOGT, EP300, EPB41, EPB41L3, EPDR1, EPS15, EPS15L1, ERBIN, ERC1, ERCC6, ERCC6L2, ERI3, ERMARD, ERO1B, ERP44, ESAM, ESCO1, ESYT2, ETFA, ETV6, EVI5, EVL, EXOC5, EXOC6, EXOC6B, EXOSC1, EYA3, F11R, F13A1, F2R, FAF1, FAH, FAM107B, FAM120A, FAM13B, FAM193A, FAM204A, FAM20B, FAM228B, FAM32A, FAM81B, FANCL, FAR1, FAR2, FASTKD1, FAXDC2, FBXL13, FBXL17, FBXL3, FBXL4, FBXO7, FBXO9, FCGR2A, FCHO2, FECH, FER, FERMT3, FEZ2, FGD4, FGFR1OP2, FGGY, FHIP2A, FHL1, FIP1L1, FIS1, FKBP3, FKBP8, FLACC1, FLI1, FLNA, FNBP1L, FNIP1, FNTA, FOCAD, FOXJ3, FOXN2, FOXO3, FOXP1, FRA10AC1, FRMD3, FRMD4B, FRYL, FSTL1, FTL, FTO, FUT8, FXYD5, FYB1, FYN, FYTTD1, G3BP1, G3BP2, GABARAP, GABPA, GABPB1, GADD45A, GALK2, GALM, GAPDH, GATA1, GCLM, GCOM1, GCSAML, GDI2, GFI1B, GGTA1, GINM1, GK, GLCCI1, GLG1, GLRX3, GLS, GLT8D1, GLYATL2, GLYR1, GMFG, GMIP, GMPR, GMPS, GNA13, GNAI3, GNAQ, GNAS, GNB1, GNB5, GNL3L, GNPAT, GOLGA1, GOLGA4, GOLIM4, GOLM2, GOLPH3, GOLT1B, GOSR1, GP6, GP9, GPATCH2L, GPATCH8, GPBP1, GPBP1L1, GPCPD1, GPD1L, GPD2, GPN3, GPR137B, GPX4, GRAP2, GRB14, GRB2, GRHL1, GRK3, GRK4, GRK5, GSAP, GSK3B, GSN, GSPT1, GSR, GSTA1, GSTK1, GSTO1, GTF2A1, GTF2A1L, GTF2A2, GTF2B, GTF2H5, GTF2I, GTF3A, GTF3C6, GTPBP10, GTPBP2, GUCY1A1, GUCY1B1, GYPC, H2AZ1, H2BC15, H2BC4, H2BC5, H3-3A, HACD4, HADHB, HAT1, HAUS1, HAUS6, HBP1, HCLS1, HCST, HDAC1, HDAC9, HDGF, HEATR5A, HECTD1, HELZ, HEMGN, HERC1, HERC4, HERPUD2, HGD, HIBADH, HIF1A, HIGD1A, HIPK1, HIPK2, HK1, HLA-A, HLA-B, HLA-C, HLA-E, HLTF, HMGB1, HMGCL, HMGN1, HMGN3, HNRNPA1, HNRNPA2B1, HNRNPA3, HNRNPC, HNRNPK, HNRNPLL, HNRNPM, HNRNPU, HOMER2, HOOK3, HP1BP3, HPGD, HPSE, HSBP1, HSD17B12, HSD17B3, HSP90AA1, HSPA4, HSPE1, HSPE1-MOB4, HTATIP2, HTT, HUWE1, HYCC1, HYCC2, ICA1, ICAM2, IDE, IFNGR1, IFRD1, IFT74, IFT81, IGBP1, IGF2BP2, IGF2BP3, IKBKB, IKBKG, IL6ST, ILK, ILKAP, ILRUN, INF2, INPP4B, INPP5A, INPP5B, INSIG1, INTS8, IPO11, IPO7, IQGAP2, IRAG2, IRAK3, IREB2, IRF2, IRS1, ISCA1, ISCU, IST1, ITCH, ITFG1, ITGA2, ITGA2B, ITGA6, ITGAM, ITGB1, ITGB3, ITGB3BP, ITGB5, ITM2B, ITPR1, ITPR2, ITPRID2, IVNS1ABP, JAK1, JAK2, JAM3, JARID2, JKAMP, JPT2, KALRN, KANSL1L, KANSL3, KAT2B, KATNAL1, KBTBD2, KCMF1, KCTD10, KCTD20, KDM1A, KDM1B, KIAA0513, KIAA1586, KIDINS220, KIF14, KIF18A, KIF20B, KIF2A, KIF5B, KIFAP3, KITLG, KIZ, KLF3, KLF9, KLHDC1, KLHDC10, KLHL24, KLHL5, KLHL6, KMT2C, KMT2E, KMT5B, KNL1, KPNA3, KPNA4, KPNA5, KRABD5, KRAS, KRIT1, KTN1, L3MBTL4, LACTB2, LAMP5, LAMTOR1, LANCL3, LAPTM5, LARP1B, LARP4, LAT, LBR, LCA5, LCLAT1, LCN2, LCOR, LCP2, LDAF1, LDHB, LDLRAP1, LEPR, LGALS12, LGALS8, LGALSL, LGMN, LHFPL2, LIMS1, LIN54, LIN7C, LIPA, LIPC, LIPH, LMBR1, LMBRD1, LNPEP, LNPK, LPAR1, LPGAT1, LPP, LRBA, LRCH3, LRP12, LRRC28, LRRC40, LRRC8B, LRRC8D, LRRFIP1, LRRFIP2, LSM12, LSM14A, LSM8, LSMEM1, LTAP1, LTBP1, LUC7L2, LXN, LY6G6F, LYN, LYPLAL1, LYST, LZIC, M6PR, MACF1, MACO1, MAD2L1BP, MADD, MAF1, MAGED2, MAGOHB, MAN1A1, MAN1A2, MAN2A1, MANBA, MAP1A, MAP2K3, MAP2K4, MAP2K5, MAP3K5, MAP3K8, MAP4K2, MAP4K3, MAP4K4, MAP4K5, MAPK1, MAPK14, MAPK1IP1L, MAPK9, MAPKAPK2, MAPRE1, MAPRE2, MARCHF2, MARCHF6, MARCHF7, MARCHF8, MARK3, MAST4, MATR3, MBD4, MBD5, MBNL1, MBNL2, MBNL3, MBOAT2, MBP, MBTD1, MCF2L2, MCM6, MCTP1, MCTP2, MCU, MCUR1, ME1, ME2, MEAF6, MECP2, MED1, MED12L, MED13, MED13L, MED17, MED21, MED4, MEF2A, MEF2C, MEIS1, MELK, MEPCE, MEST, METTL22, METTL25, METTL9, MFAP3L, MFF, MFN1, MFN2, MFSD1, MFSD11, MFSD6, MFSD8, MGAT4B, MGAT5, MGLL, MGST3, MIB1, MICAL2, MICU1, MICU2, MIER1, MIGA1, MINDY1, MINDY3, MINK1, MINPP1, MISP3, MKLN1, MKRN1, MLH3, MLLT10, MLLT3, MLXIP, MMD, MMRN1, MND1, MOB1A, MOB1B, MOB4, MORC1, MORC3, MORF4L1, MPIG6B, MPL, MPP1, MPP7, MRPL18, MRPL30, MRS2, MRTFA, MSANTD3, MSN, MSRB3, MTERF4, MTFR1L, MTHFD2, MTHFD2L, MTM1, MTMR10, MTMR12, MTMR3, MTR, MTSS1, MVB12B, MXD1, MYCBP2, MYEOV, MYH9, MYL6, MYL9, MYLK, MYO5A, MYO9B, MYOM1, N4BP2L1, NAA16, NAA25, NAA60, NACA, NAE1, NAP1L1, NAP1L4, NAPG, NBAS, NBEAL1, NBR1, NCAPG, NCAPG2, NCK2, NCKAP1, NCOA1, NCOA2, NCOA3, NCOA4, NCOA7, NCOR1, NDC1, NDFIP1, NDST1, NDST3, NDUFA1, NDUFA10, NDUFAF3, NDUFB4, NDUFB9, NDUFS1, NDUFS4, NEDD1, NEDD4, NEIL3, NEK1, NEK4, NEK7, NEMF, NEXN, NFAT5, NFATC2, NFATC3, NFE2, NFE2L2, NFIB, NFYB, NFYC, NHLRC2, NIN, NIPAL3, NIPBL, NLK, NME7, NMRK1, NNT, NPAT, NPEPPS, NPL, NPRL3, NPTN, NR1D2, NRBP1, NRDC, NREP, NRGN, NSD1, NSUN6, NT5C3A, NT5M, NTAN1, NUCB2, NUCKS1, NUDT21, NUDT3, NUMB, NUP107, NUP153, NUP50, NUP54, NUP98, NUTF2, OAZ1, OBI1, OCIAD1, ODC1, ODR4, OGA, OGFRL1, OMA1, OPHN1, ORC2, ORC4, ORC5, OSBPL2, OSBPL8, OSBPL9, OST4, OTUD4, OXCT1, OXR1, P2RX1, P2RY10, P2RY12, PABPC1, PACS1, PADI4, PAFAH1B1, PAFAH1B2, PAIP2, PAK1IP1, PAK2, PALS1, PALS2, PAN3, PANK2, PANK3, PANX1, PAPOLA, PAPSS1, PAPSS2, PARD3, PARD3B, PARK7, PARN, PARVB, PAWR, PBX1, PBX2, PCBP2, PCCA, PCCB, PCGF5, PCM1, PCMT1, PCMTD1, PCSK6, PCYT1B, PDCD10, PDCD11, PDCD6IP, PDE3A, PDE4D, PDE5A, PDGFA, PDGFC, PDIA3, PDK1, PDK3, PDLIM1, PDLIM5, PDS5A, PDS5B, PDZD8, PECAM1, PEDS1, PEDS1-UBE2V1, PELI2, PER3, PF4, PF4V1, PFDN5, PFN1, PGD, PGM2L1, PGRMC1, PHC3, PHF14, PHF20, PHF20L1, PHF21A, PHF7, PHKB, PHTF2, PIAS1, PIBF1, PICALM, PIGK, PIGN, PIK3C2A, PIK3C3, PIK3CB, PIK3CG, PIK3R1, PIP4K2A, PIP4K2B, PITHD1, PITPNB, PITPNC1, PITPNM2, PKHD1L1, PKN2, PLA2G4A, PLAAT1, PLCB4, PLCG2, PLCH1, PLEK, PLEKHB2, PLEKHO1, PLOD2, PLPBP, PLXDC2, PMS1, PNKD, PNN, PNP, PNRC2, POC1B, POLE2, POLI, POLK, POLR2G, POLR3G, POMP, PPA2, PPBP, PPHLN1, PPIA, PPIL4, PPM1L, PPP1R12A, PPP2R2D, PPP2R3C, PPP2R5A, PPP3CB, PPP3R1, PPP4R1, PPP4R2, PPP4R3A, PPP4R3B, PPP6C, PPP6R3, PRDX5, PRDX6, PRELID2, PRIMPOL, PRKAA1, PRKACB, PRKAR1A, PRKAR1B, PRKAR2B, PRKCA, PRKCB, PRKCD, PRKCQ, PRKDC, PRKG1, PRMT2, PROS1, PRPSAP2, PRRC2C, PRRG1, PRTFDC1, PRUNE1, PSAP, PSD3, PSIP1, PSMA1, PSMA2, PSMA6, PSMB8, PSMB9, PSMD13, PSMD6, PSME1, PSME3IP1, PSME4, PSMF1, PSPC1, PSTPIP2, PTBP1, PTBP2, PTBP3, PTCD3, PTDSS1, PTEN, PTGER3, PTGES3, PTGES3L-AARSD1, PTGS1, PTK2, PTP4A1, PTPA, PTPN12, PTPN4, PTPRA, PTPRJ, PTTG1IP, PUM2, PUS7, PVALB, PYCR2, PYGB, PYGL, QKI, QTMAN, R3HDM1, R3HDM2, R3HDM4, RAB10, RAB11A, RAB14, RAB18, RAB1B, RAB21, RAB27B, RAB28, RAB2B, RAB30, RAB31, RAB32, RAB37, RAB3C, RAB3GAP1, RAB5A, RAB6A, RAB6B, RAB7A, RAB8A, RAB8B, RABGAP1, RABGAP1L, RABGEF1, RAC1, RAD18, RAD21, RAD23B, RALB, RALBP1, RANBP17, RANBP2, RANBP9, RAP1A, RAP1B, RAP1GDS1, RAP2A, RARG, RARS2, RASA1, RASA2, RASA3, RASGRP2, RASGRP3, RB1, RBBP4, RBBP7, RBBP8, RBL1, RBL2, RBM18, RBM39, RBX1, RC3H2, RCHY1, RCOR3, RDH11, RDX, REEP3, REL, RELCH, REPS1, REPS2, RERE, REXO2, RGCC, RGS10, RGS6, RHBDD1, RHEB, RHOBTB1, RHOF, RHOT1, RICTOR, RIOK3, RIPOR2, RIT1, RLF, RMC1, RMDN2, RNASEH2B, RNF10, RNF115, RNF13, RNF130, RNF138, RNF170, RNF216, RNF24, RNF6, RO60, ROCK1, ROCK2, RPA1, RPAP2, RPL10, RPL17-C18orf32, RPL21, RPL3, RPL30, RPL31, RPL36A, RPL4, RPL41, RPL5, RPL7A, RPN1, RPN2, RPRD1B, RPS11, RPS12, RPS26, RPS27A, RPS28, RPS29, RPS3A, RPS6KA3, RPS6KB1, RPS6KC1, RSBN1L, RSF1, RSRC1, RSRC2, RSU1, RTN3, RTN4, RTRAF, RUFY1, RUFY2, RYBP, SACK1D, SACM1L, SANBR, SAP18, SAR1A, SAT1, SATB1, SAV1, SAXO6, SBDS, SBNO1, SCAF11, SCAF8, SCAI, SCAMP1, SCCPDH, SCFD1, SCFD2, SCLT1, SCYL2, SDC4, SDCCAG8, SDHA, SEC14L1, SEC22A, SEC23A, SEC31A, SEC62, SEC63, SECISBP2L, SEL1L, SEL1L3, SELENBP1, SELENOI, SELENOK, SELENOT, SELP, SEMA4D, SENP1, SENP5, SENP6, SENP7, SEPSECS, SEPTIN11, SEPTIN2, SEPTIN4, SEPTIN5, SEPTIN6, SEPTIN9, SERINC1, SERINC3, SERPINB1, SERPINB6, SERPINB9, SESN3, SESTD1, SETD2, SETD3, SETDB2, SETX, SF3A1, SGMS1, SH3BGRL3, SH3GLB1, SH3TC2, SHOC2, SIAE, SIAH2, SIN3A, SIPA1L1, SIRT5, SKA3, SKAP2, SKIC3, SKP1, SLA2, SLAIN2, SLBP, SLC10A3, SLC10A7, SLC12A2, SLC17A5, SLC18A2, SLC22A23, SLC24A3, SLC25A13, SLC25A30, SLC25A32, SLC25A37, SLC2A3, SLC30A5, SLC30A7, SLC33A1, SLC35D2, SLC35E1, SLC35F5, SLC37A1, SLC38A2, SLC38A9, SLC39A8, SLC40A1, SLC44A1, SLC44A2, SLC4A1, SLC6A4, SLC6A6, SLC71A1, SLC9A7, SLC9A9, SLF2, SLFN14, SLMAP, SLTM, SMAD2, SMAD4, SMAD5, SMARCA2, SMARCAL1, SMARCC1, SMARCE1, SMC3, SMC4, SMDT1, SMIM3, SMOX, SMPD1, SMU1, SMYD2, SMYD3, SNAP23, SNAP29, SNRK, SNRPN, SNTB1, SNU13, SNW1, SNX13, SNX14, SNX17, SNX2, SNX24, SNX3, SNX5, SNX6, SNX9, SOAT1, SORT1, SOS2, SP3, SPAG9, SPARC, SPART, SPAST, SPATS2, SPCS1, SPCS2, SPCS3, SPECC1L, SPEN, SPG11, SPIDR, SPOCD1, SPPL3, SPTB, SPTSSA, SPX, SQSTM1, SRBD1, SRC, SRPRA, SRSF3, SRSF6, SS18, SSBP2, SSH1, SSH2, SSR1, SSR4, SSX2IP, ST13, ST3GAL1, ST3GAL3, ST3GAL6, ST6GAL1, ST6GAL2, ST7, ST7L, ST8SIA6, STAG1, STAG2, STAM, STAM2, STARD3NL, STAT3, STAT5B, STAU1, STAU2, STIL, STIM1, STIM2, STK17A, STK24, STK26, STK3, STK38, STK39, STK4, STOM, STON2, STRADB, STRN, STRN3, STT3B, STX17, STX7, STXBP2, STXBP3, STXBP4, STXBP5, STYX, SUB1, SUCNR1, SUPT20H, SUPT4H1, SUSD1, SUSD3, SUZ12, SVBP, SVIL, SWI5, SWT1, SYK, SYPL1, SYTL4, TAB2, TACC1, TACC3, TADA2A, TADA3, TAF10, TAF1D, TAF2, TAGLN2, TAL1, TALDO1, TANGO2, TANK, TAOK1, TAOK3, TARS3, TASOR, TASOR2, TASP1, TATDN1, TAX1BP1, TAX1BP3, TBC1D1, TBC1D14, TBC1D15, TBC1D20, TBC1D23, TBC1D31, TBC1D5, TBCK, TBL1XR1, TBPL1, TBXAS1, TC2N, TCEA1, TCP1, TCP11L2, TDRD3, TEC, TENT2, TENT5C, TERF2, TERF2IP, TESC, TET3, TEX9, TFDP2, TFG, TFPI, TGFB1, TGFBR2, TGOLN2, THBS1, THOC2, THOC7, THRB, THUMPD1, TIA1, TIMMDC1, TIMP1, TJP2, TLE5, TLK1, TLK2, TLN1, TM2D1, TM2D2, TM6SF1, TM7SF3, TM9SF2, TM9SF3, TMA7, TMBIM1, TMBIM4, TMBIM6, TMCC2, TMED2, TMED3, TMEM106C, TMEM123, TMEM128, TMEM135, TMEM164, TMEM165, TMEM167A, TMEM181, TMEM185A, TMEM209, TMEM248, TMEM258, TMEM40, TMEM41B, TMEM50A, TMEM59, TMEM63A, TMEM64, TMEM70, TMEM87B, TMEM91, TMEM9B, TMOD1, TMPO, TMSB4X, TMX1, TMX4, TNFRSF11A, TNFSF13B, TNFSF4, TNIK, TNKS2, TNNC2, TNPO1, TNRC6A, TNS1, TNS3, TOGARAM1, TOM1L1, TOMM20, TOP1, TOP2B, TPI1, TPM1, TPM3, TPM4, TPP1, TPP2, TPST1, TPST2, TPT1, TRA2B, TRAFD1, TRAK2, TRAM1, TRAPPC1, TRAPPC10, TRAPPC11, TRAPPC2, TRAPPC3L, TRAPPC6B, TRAPPC8, TRAPPC9, TREML1, TRIM10, TRIM24, TRIM37, TRIM40, TRIM58, TRIP11, TRIP12, TRIQK, TRMT2B, TRNT1, TRPC6, TRPM7, TSLIG1, TSN, TSPAN14, TSPAN15, TSPAN18, TSPAN2, TSPAN33, TSPAN9, TST, TTBK2, TTC27, TTC3, TTC33, TTC39B, TTC7B, TUBA4A, TUBA8, TUBGCP4, TUT4, TUT7, TWSG1, TXK, TXNDC16, TXNIP, TXNRD1, UBA2, UBA52, UBA7, UBAC2, UBAP1, UBAP2, UBASH3B, UBE2B, UBE2D2, UBE2D3, UBE2E1, UBE2E3, UBE2F, UBE2G1, UBE2H, UBE2J1, UBE2K, UBE2Q1, UBE2Q2, UBE2R2, UBE2W, UBE3A, UBL4A, UBL5, UBN1, UBP1, UBQLN1, UBR1, UBR2, UBR3, UBXN11, UBXN2A, UBXN4, UBXN6, UBXN7, UFD1, UGGT1, UGGT2, UGP2, UHRF2, UIMC1, UNC13D, UPF2, UQCRC2, USF2, USO1, USP10, USP12, USP14, USP15, USP22, USP25, USP3, USP31, USP32, USP33, USP34, USP37, USP39, USP4, USP47, USP48, USP7, USP8, USP9X, UTP18, UTRN, UTY, UXS1, UXT, VAMP3, VAMP7, VAPA, VASP, VAV3, VCL, VDAC2, VDAC3, VEGFC, VEPH1, VEZF1, VIL1, VIRMA, VPS13A, VPS13B, VPS13C, VPS26C, VPS35L, VPS36, VPS37A, VPS41, VPS54, VPS8, VRK1, VRK2, VTA1, WAC, WAPL, WASF2, WASF3, WASHC3, WBP11, WBP1L, WDFY1, WDHD1, WDPCP, WDR1, WDR11, WDR20, WDR26, WDR33, WDR37, WDR41, WDR43, WDR44, WDR7, WDR83OS, WDTC1, WEE1, WIPF1, WIPI1, WNK1, WRNIP1, WSB2, WWP1, XK, XPNPEP1, XPO1, XPO7, XPR1, XRCC5, XRCC6, XRN1, XRN2, YBX1, YBX3, YEATS2, YIPF6, YME1L1, YOD1, YPEL2, YPEL5, YWHAE, YWHAH, YWHAQ, YY1, YY1AP1, ZBTB11, ZBTB35, ZC3H11A, ZC3H12C, ZC3H7A, ZC3HAV1, ZC3HAV1L, ZCCHC17, ZCCHC2, ZDHHC2, ZDHHC20, ZDHHC7, ZEB2, ZFAND1, ZFAND3, ZFAND5, ZFAND6, ZFPM2, ZGRF1, ZMAT2, ZMPSTE24, ZMYM1, ZMYM2, ZMYM4, ZMYM5, ZMYND11, ZMYND12, ZMYND8, ZNF124, ZNF148, ZNF185, ZNF207, ZNF292, ZNF33A, ZNF346, ZNF385D, ZNF426, ZNF431, ZNF451, ZNF595, ZNF626, ZNF638, ZNF652, ZNF66, ZNF675, ZNF800, ZRANB3, ZYX, ZZZ3

Column: 41598_2017_18985_MOESM4_ESM.xlsx-S3B_IR_COLL-Unnamed_3
Caption: least two of the three biological replicates investigated, deriving from 1426 genes (Supplementary Table **3A**)  Supplementary Table 3
Genes (244): ACER3, ACTB, ACTN1, ACTR2, AK9, AMFR, ANK1, ANKRD28, ANO2, AP2S1, ARHGAP21, ARHGEF12, ARL8B, ARMC3, ASAP1, ASH1L, ATAD2B, ATG4C, ATL1, ATP2C1, ATP5MG, ATP8A1, B4GALT6, BABAM2, BCAP31, BIN2, BIRC6, BMP2K, BPTF, BRWD1, C1GALT1, C6orf62, CANX, CAP1, CASP3, CCDC7, CCNI, CCPG1, CD47, CD63, CD9, CEP128, CHD9, CLCN3, CLEC16A, CLIC1, CLTC, CLU, CNTLN, COG3, COPA, CTNNAL1, CTSA, CTTN, CUX1, DAAM1, DAB2, DCAF6, DCAKD, DCUN1D1, DDX6, DENND1B, DENND4A, DMTN, DMXL1, DNAJC6, DNAJC9, EGF, EHD1, EIF4B, EIF4G2, ELF1, EMC2, EMP3, EPB41L3, ERBIN, F11R, FER, FGD4, FGFR1OP2, FLNA, FNTA, FUT8, FYB1, GMFG, GMPR, GNB5, GP6, GPATCH2L, GPCPD1, GRHL1, GRK3, GSAP, GUCY1A1, GUCY1B1, GYPC, HEATR5A, HIF1A, HK1, HNRNPLL, HTATIP2, HTT, INTS8, IQGAP2, IRAK3, ITFG1, ITGA2B, ITGB3, ITGB3BP, ITM2B, ITPRID2, JAM3, KALRN, KCTD20, KIF2A, KMT2C, LCOR, LRBA, LRRC8B, LTBP1, MAN2A1, MAP3K5, MAP4K5, MAPK1, MAPKAPK2, MATR3, MFSD11, MINK1, MINPP1, MKRN1, MMRN1, MPP7, MSN, MTM1, MTMR10, MYH9, MYLK, MYO5A, NBAS, NCKAP1, NCOA1, NME7, NNT, NRDC, NT5C3A, NUCB2, P2RX1, PAPOLA, PARVB, PCMT1, PDCD11, PDE5A, PFN1, PHF20L1, PHKB, PICALM, PIGN, PIK3CB, PKHD1L1, PKN2, PLEK, PPP2R5A, PRKAR1A, PRKAR1B, PRKCA, PROS1, PSAP, PSTPIP2, PTPN4, PTPRA, QTMAN, RAD23B, RANBP9, RARS2, RBM39, RHOBTB1, RLF, RNF216, RPL21, RPS26, RTN4, SAV1, SCYL2, SENP7, SERINC3, SESTD1, SKAP2, SLC2A3, SLC35D2, SLC44A2, SLMAP, SMARCC1, SMC3, SNX3, SSH2, STAU1, STK26, STOM, STXBP2, TAF10, TAOK1, TBC1D14, TENT2, TGFB1, THBS1, THOC2, TLK1, TLN1, TM6SF1, TM9SF2, TMEM106C, TMEM64, TNFSF4, TNIK, TRAK2, TREML1, TRIM24, TRIP11, TRPM7, TTC33, TTC7B, TUT4, UBE2B, UBE2D2, UBE2D3, UBE2F, UBE3A, UGP2, USP10, USP33, UTRN, UTY, VDAC3, VPS13B, VPS8, VRK1, WDFY1, WDR1, WNK1, XPO7, ZCCHC17, ZCCHC2, ZMYM2, ZNF385D

Column: 41598_2017_18985_MOESM4_ESM.xlsx-S3B_IR_COLL-Unnamed_4
Caption: least two of the three biological replicates investigated, deriving from 1426 genes (Supplementary Table **3A**)  Supplementary Table 3
Genes (245): ACER3, ACTB, ACTN1, ACTR2, AK9, AMFR, ANK1, ANKRD28, ANO2, AP2S1, ARHGAP21, ARHGEF12, ARL8B, ARMC3, ASAP1, ASH1L, ATAD2B, ATG4C, ATL1, ATP2C1, ATP5MG, ATP8A1, B4GALT6, BABAM2, BCAP31, BIN2, BIRC6, BMP2K, BPTF, BRWD1, C1GALT1, C6orf62, CANX, CAP1, CASP3, CCDC7, CCNI, CCPG1, CD47, CD63, CD9, CEP128, CHD9, CLCN3, CLEC16A, CLIC1, CLTC, CLU, CNTLN, COG3, COPA, CTNNAL1, CTSA, CTTN, CUX1, DAAM1, DAB2, DCAF6, DCAKD, DCUN1D1, DDX6, DENND1B, DENND4A, DMTN, DMXL1, DNAJC6, DNAJC9, EGF, EHD1, EIF4B, EIF4G2, ELF1, EMC2, EMP3, EPB41L3, ERBIN, F11R, FER, FGD4, FGFR1OP2, FLNA, FNTA, FUT8, FYB1, GMFG, GMPR, GNB5, GP6, GPATCH2L, GPCPD1, GRHL1, GRK3, GSAP, GUCY1A1, GUCY1B1, GYPC, HEATR5A, HIF1A, HK1, HNRNPLL, HTATIP2, HTT, INTS8, IQGAP2, IRAK3, ITFG1, ITGA2B, ITGB3, ITGB3BP, ITM2B, ITPRID2, JAM3, KALRN, KCTD20, KIF2A, KMT2C, LCOR, LRBA, LRRC8B, LTBP1, MAN2A1, MAP3K5, MAP4K5, MAPK1, MAPKAPK2, MARCHF6, MATR3, MFSD11, MINK1, MINPP1, MKRN1, MMRN1, MPP7, MSN, MTM1, MTMR10, MYH9, MYLK, MYO5A, NBAS, NCKAP1, NCOA1, NME7, NNT, NRDC, NT5C3A, NUCB2, P2RX1, PAPOLA, PARVB, PCMT1, PDCD11, PDE5A, PFN1, PHF20L1, PHKB, PICALM, PIGN, PIK3CB, PKHD1L1, PKN2, PLEK, PPP2R5A, PRKAR1A, PRKAR1B, PRKCA, PROS1, PSAP, PSTPIP2, PTPN4, PTPRA, QTMAN, RAD23B, RANBP9, RARS2, RBM39, RHOBTB1, RLF, RNF216, RPL21, RPS26, RTN4, SAV1, SCYL2, SENP7, SERINC3, SESTD1, SKAP2, SLC2A3, SLC35D2, SLC44A2, SLMAP, SMARCC1, SMC3, SNX3, SSH2, STAU1, STK26, STOM, STXBP2, TAF10, TAOK1, TBC1D14, TENT2, TGFB1, THBS1, THOC2, TLK1, TLN1, TM6SF1, TM9SF2, TMEM106C, TMEM64, TNFSF4, TNIK, TRAK2, TREML1, TRIM24, TRIP11, TRPM7, TTC33, TTC7B, TUT4, UBE2B, UBE2D2, UBE2D3, UBE2F, UBE3A, UGP2, USP10, USP33, UTRN, UTY, VDAC3, VPS13B, VPS8, VRK1, WDFY1, WDR1, WNK1, XPO7, ZCCHC17, ZCCHC2, ZMYM2, ZNF385D

Column: 41598_2017_18985_MOESM4_ESM.xlsx-S3C_IR_TRAP-Unnamed_3
Caption: least two of the three biological replicates investigated, deriving from 1426 genes (Supplementary Table **3A**)  Supplementary Table 3
Genes (199): ABCC4, ABLIM3, ALG10, AMFR, ANK1, ANKRD28, ANO6, ANP32B, ANXA11, ARHGAP21, ARL8B, ARMC3, ASAP1, ASH1L, ATE1, ATG4C, ATP5MG, BANK1, BEND2, BRWD3, BZW1, CAB39, CALD1, CANX, CAP1, CARD8, CD47, CD99, CDKAL1, CELF2, CEP192, CFLAR, CHD1L, CHD9, CLIC1, CMIP, CMPK1, CMTM6, CNTLN, CSNK1A1, CSNK1G3, CTSA, CTTN, DAB2, DCAF6, DCAKD, DDX6, DENND2C, DENND4A, DIAPH1, DMXL1, DNM3, DNMT1, DOCK11, DPP8, DPY19L1, EIF2AK1, EIF4B, EIF4G2, ENO1, ESYT2, ETV6, EVI5, EYA3, FERMT3, FHIP2A, FMC1-LUC7L2, FNTA, FOXJ3, FRMD4B, FXYD5, GRK5, GTF2I, GTF3C6, GUCY1B1, HERC1, HK1, HOOK3, HTATIP2, ILK, IQGAP2, IRAG2, ITGA2B, ITGB3, ITM2B, JAM3, KALRN, KCMF1, KIF5B, KMT2E, LAT, LCOR, LEPR, LIPH, LMBRD1, LPP, LRRC8B, LTBP1, MAP4K5, MATR3, ME2, MEF2C, MEPCE, METTL9, MMRN1, MSN, MYH9, MYO5A, NACA, NAP1L1, NBAS, NCOA1, NCOA2, NDST3, NHLRC2, NNT, NRDC, NRGN, NUCB2, OGA, OSBPL2, OST4, PAFAH1B1, PARVB, PDCD11, PDE4D, PDE5A, PHF20L1, PHKB, PIBF1, PKHD1L1, PLXDC2, POLE2, PPA2, PPHLN1, PPP2R5A, PPP4R1, PRKAR1A, PRKAR1B, PROS1, PTK2, PTPN4, PYGL, R3HDM1, RAB8A, RAC1, RAD23B, RB1, RBBP4, RNF216, ROCK2, RPL21, RUFY2, SACM1L, SCYL2, SETD2, SH3BGRL3, SLA2, SLAIN2, SLMAP, SLTM, SMAD2, SNTB1, SNX13, SPCS3, ST3GAL3, STK39, STRADB, TAF10, TASP1, TBC1D14, TERF2, THOC2, TM9SF2, TM9SF3, TMEM41B, TMEM50A, TNIK, TOP1, TPP2, TRIM24, TRIP11, TRPM7, TTC7B, UBA2, UBE2D2, USP33, UTY, WDR44, WIPF1, WWP1, XPO7, YY1, ZDHHC2, ZEB2, ZFAND1, ZMYM2, ZMYND8, ZNF185

Column: 41598_2017_18985_MOESM4_ESM.xlsx-S3C_IR_TRAP-Unnamed_4
Caption: least two of the three biological replicates investigated, deriving from 1426 genes (Supplementary Table **3A**)  Supplementary Table 3
Genes (199): ABCC4, ABLIM3, ALG10, AMFR, ANK1, ANKRD28, ANO6, ANP32B, ANXA11, ARHGAP21, ARL8B, ARMC3, ASAP1, ASH1L, ATE1, ATG4C, ATP5MG, BANK1, BEND2, BRWD3, BZW1, CAB39, CALD1, CANX, CAP1, CARD8, CD47, CD99, CDKAL1, CELF2, CEP192, CFLAR, CHD1L, CHD9, CLIC1, CMIP, CMPK1, CMTM6, CNTLN, CSNK1A1, CSNK1G3, CTSA, CTTN, DAB2, DCAF6, DCAKD, DDX6, DENND2C, DENND4A, DIAPH1, DMXL1, DNM3, DNMT1, DOCK11, DPP8, DPY19L1, EIF2AK1, EIF4B, EIF4G2, ENO1, ESYT2, ETV6, EVI5, EYA3, FERMT3, FHIP2A, FNTA, FOXJ3, FRMD4B, FXYD5, GRK5, GTF2I, GTF3C6, GUCY1B1, HERC1, HK1, HOOK3, HTATIP2, ILK, IQGAP2, IRAG2, ITGA2B, ITGB3, ITM2B, JAM3, KALRN, KCMF1, KIF5B, KMT2E, LAT, LCOR, LEPR, LIPH, LMBRD1, LPP, LRRC8B, LTBP1, LUC7L2, MAP4K5, MATR3, ME2, MEF2C, MEPCE, METTL9, MMRN1, MSN, MYH9, MYO5A, NACA, NAP1L1, NBAS, NCOA1, NCOA2, NDST3, NHLRC2, NNT, NRDC, NRGN, NUCB2, OGA, OSBPL2, OST4, PAFAH1B1, PARVB, PDCD11, PDE4D, PDE5A, PHF20L1, PHKB, PIBF1, PKHD1L1, PLXDC2, POLE2, PPA2, PPHLN1, PPP2R5A, PPP4R1, PRKAR1A, PRKAR1B, PROS1, PTK2, PTPN4, PYGL, R3HDM1, RAB8A, RAC1, RAD23B, RB1, RBBP4, RNF216, ROCK2, RPL21, RUFY2, SACM1L, SCYL2, SETD2, SH3BGRL3, SLA2, SLAIN2, SLMAP, SLTM, SMAD2, SNTB1, SNX13, SPCS3, ST3GAL3, STK39, STRADB, TAF10, TASP1, TBC1D14, TERF2, THOC2, TM9SF2, TM9SF3, TMEM41B, TMEM50A, TNIK, TOP1, TPP2, TRIM24, TRIP11, TRPM7, TTC7B, UBA2, UBE2D2, USP33, UTY, WDR44, WIPF1, WWP1, XPO7, YY1, ZDHHC2, ZEB2, ZFAND1, ZMYM2, ZMYND8, ZNF185
